Gene lists read by software from the paper's tables and supplementary files (Rummagene). Names were converted to human gene symbols, whatever the organism studied; row order is not kept.

Genes (10): AKT1, APC, BRAF, CTNNB1, KRAS, MLH1, NRAS, PIK3CA, STK11, TP53
Column: crt-2015-490.nxml--Gene
Caption: Mutations were identified in 80.4% (35/46) of the patients (**Table 2**)  Mutational profile of the patients according to stage and paired analysis of primary and metastatic lesionsPrimaryKRASAPCSTK11TP53BRAFMLH1AKT1PIK3CANRASCTNNB1

Paper: PMC5266409
